Paper: PMC7809905
Gene lists read by software from the paper's tables and supplementary files (Rummagene). Names were converted to human gene symbols, whatever the organism studied; row order is not kept.

Column: mmr-23-03-11832.nxml--Rank_methods_in_cytoHubba
Caption: three overlapping hub genes were identified for further analysis, namely, AGT, CXCL12 and ADRB2 (**Table III**)  Hub genes for diffuse type DEGs ranked in cytoHubba plugin of CytoscapeEcCentricityPRKAR2BITGA1GRPACTG2MYH11AGTaCXCL12aLMOD1ADRB2aITGA8CAV1THBS4EDNRASLIT2ROBO1
Genes (15): CXCL12 SCG2 TAC1 ITGA1 IGF1 CXCL13 CCL19 GRP FBN1 EDNRB MYH11 ADRB2 IGFBP5 AGT EDNRA

Column: mmr-23-03-11832.nxml--Unnamed_2
Genes (15): GRP EDNRA ARHGEF25 CCL19 CXCL12 CXCL13 CX3CR1 ADRB2 S1PR1 AGT EDNRB PRKAR2B TAC1 P2RY12 HTR2B

Column: mmr-23-03-11832.nxml--Unnamed_3
Genes (15): IGF1 S1PR1 PRKAR2B CCL19 TAC1 CXCL13 CXCL12 FGF13 CX3CR1 AGT ADRB2 ITGA1 P2RY12 EDNRB FGF2

Column: mmr-23-03-11832.nxml--Unnamed_4
Genes (15): SLIT2 MYH11 ITGA8 PRKAR2B ACTG2 GRP LMOD1 ITGA1 CXCL12 CAV1 AGT EDNRA THBS4 ROBO1 ADRB2
